Source: Rummagene, which extracts columns of genes from supplementary tables. Genes are given as human symbols even where the study used another organism, and not in the table's order.

Genes (16): WAPL, NIPBL, USP37, PDS5B, SMC3, ESCO1, SMC1A, ESCO2, ESPL1, PTTG1, RAD21, PDS5A, STAG1, HDAC8, MAU2, STAG2
Column: 13046_2022_Article_2321.nxml--Gene
Caption: database (https://cancer.sanger.ac.uk/cosmic) both cohesin core and associated factor genes are involved in cancer (Table **2**)  Cohesin core subunits and its modulators in the COSMIC databaseESCO1ESCO2ESPL1HDAC8MAU2NIPBLPDS5APDS5BPTTG1RAD21SMC1ASMC3STAG1STAG2USP37WAPL

Paper: PMC8919599
